Paper: PMC11618686 (part 12 of 12)
Source: Rummagene, which extracts columns of genes from supplementary tables. Genes are given as human symbols even where the study used another organism, and not in the table's order.

Column: 42003_2024_7289_MOESM5_ESM.xlsx-Supplementary_Figure_5_18_xls-gene_id
Genes (1189): AAK1 AAMP AARS1 AASDHPPT ABCA5 ABI1 ABLIM1 ABR ACADM ACIN1 ACO2 ACP1 ACSL4 ACTG1 ACTN4 ADA ADA2 ADD1 ADH5 ADIPOR1 ADRM1 AFG3L2 AGTRAP AHR AK2 AK6 AKAP13 AKAP19 AKIRIN1 AKR1B1 ALG2 ALG3 ALG5 ALOX5AP ALPK1 ANAPC11 ANAPC13 ANAPC15 ANAPC16 ANK3 ANKRD13A ANKRD26 ANKRD36C AP1S2 AP2M1 AP2S1 AP3B1 AP3S1 APBB1 API5 APLF APOBEC3C APOBEC3G APOL1 APOL6 APPL1 APPL2 APRT AQP3 ARAP2 ARCN1 ARF4 ARFGAP3 ARGLU1 ARHGAP30 ARHGDIA ARID4B ARIH2 ARL1 ARL14EP ARL8B ARMCX3 ARPC5L ARRDC2 ASAP1 ATAD2B ATF6 ATP11B ATP13A3 ATP5F1A ATP5F1B ATP5F1D ATP5F1E ATP5MC1 ATP5MC2 ATP5MC3 ATP5MF ATP5MG ATP5PB ATP5PD ATP5PF ATP6AP2 ATP6V1E1 ATP6V1F ATP9B ATRAID ATXN10 AUP1 B2M B4GALT1 B4GALT3 B9D1 BAG1 BAG6 BANF1 BASP1 BAZ2A BBIP1 BCAP31 BCAS2 BCKDK BCL11B BCL9L BET1 BET1L BFAR BIN2 BIRC3 BLNK BMS1 BPTF BROX BST2 BTAF1 BTF3 BTG2 BTK BUB3 BZW1 C11orf58 C12orf75 C15orf40 C19orf38 C1D C1GALT1 C1GALT1C1 C1QBP C6orf62 C9orf78 CABIN1 CACYBP CALCOCO2 CALM3 CALR CALU CAMK2D CAMK4 CAMLG CANX CAP1 CAPG CAPN2 CASK CASP10 CASP3 CAV1 CBFA2T2 CBLB CCDC141 CCDC167 CCDC174 CCND2 CCR2 CCT3 CCT4 CCT8 CD180 CD2 CD226 CD320 CD38 CD44 CD53 CD59 CD6 CD7 CD79A CD84 CD96 CDC14A CDK14 CDK2AP2 CDK5RAP2 CDKN1B CDV3 CENATAC CEP128 CEP164 CEP192 CEP290 CEP57 CFAP97 CHAC2 CHCHD10 CHCHD2 CHCHD7 CHD3 CHD4 CHID1 CHMP2B CHMP6 CIAO2B CIC CINP CISD2 CKAP2 CLIC4 CLINT1 CLMB CLPTM1L CMIP CMPK1 CMTM2 CNBP CNDP2 CNOT7 CNPY2 CNPY4 COBLL1 COG3 COMMD1 COMMD2 COMMD3 COMMD4 COMMD8 COMT COPB1 COPB2 COPE COPS9 COPZ1 COX11 COX14 COX17 COX20 COX4I1 COX5A COX5B COX6A1 COX6B1 COX6C COX7A2 COX7A2L COX7B COXFA4 CPNE3 CPNE5 CREB3L2 CRELD2 CRTAM CRYBG1 CSAD CSNK2B CSTB CTBS CTDNEP1 CTLA4 CTSH CTSS CTSZ CWF19L2 CXCL8 CXCR3 CXXC5 DAD1 DAPP1 DBI DCAF8 DCPS DCTN3 DDOST DDT DDX24 DDX60L DECR2 DENND1C DENND2D DENND4B DENND5B DERL2 DERL3 DGKA DGUOK DHTKD1 DHX29 DIP2A DMAC1 DNAJA1 DNAJC10 DNAJC15 DNAJC19 DNAJC3 DNAJC8 DNASE2 DNHD1 DPM2 DPY30 DPYD DRAP1 DSTN DTX3 DUSP16 DYNLL1 DYNLRB1 DYNLT1 E2F5 EAF2 ECHDC1 ECHDC2 ECHS1 ECI1 EDEM1 EDEM2 EEA1 EEF1A1 EEF1B2 EEIG1 EIF1 EIF1AY EIF2S1 EIF2S2 EIF3A EIF3D EIF3I EIF3K EIF3M EIF4EBP2 EIF4G3 EIF5A ELAVL1 ELL2 ELOA ELOB ELOC ELOVL5 EMC4 EMP3 ENAM EPB41 EPRS1 ERAP1 ERGIC2 ERGIC3 ERH ERLEC1 ERP29 ETFB ETS1 EVI2A EVL EXOSC1 FABP5 FAM120A FAM13A FAM13B FAM174C FAM32A FAM3C FBL FCGR2B FCHSD2 FCRL5 FDX1 FGD3 FIP1L1 FIS1 FKBP11 FKBP1A FKBP2 FLNA FLOT1 FNBP1 FNBP4 FNDC3A FNDC3B FOXP1 FRAT1 FUNDC2 FYB1 FYN GADD45GIP1 GALNT1 GALNT2 GANAB GAPDH GDI2 GEMIN7 GFPT1 GGH GHITM GINM1 GLCCI1 GLO1 GLRX GLRX5 GLT8D1 GMPPA GMPPB GNG2 GNG5 GNG7 GNL3 GOLGB1 GORASP2 GPATCH1 GPCPD1 GPX1 GRB2 GRIPAP1 GRN GSTP1 GTF2A2 GTF2B GTF2H1 GTF2H5 GTF3C6 GYG1 H1-2 H2AC6 H2AJ H2AZ2 H3-3B H4C3 HAX1 HBB HCST HDAC9 HDLBP HEBP2 HELLS HERPUD1 HEXB HIGD2A HINT1 HLA-B HLA-DMA HLA-DQA1 HLA-DQA2 HLA-DRA HLA-E HM13 HMCES HMGA1 HMGN2 HMGN3 HNRNPF HNRNPU HOMER3 HP1BP3 HSD17B10 HSH2D HSP90AB1 HSP90B1 HSPA13 HSPA4 HSPA5 HSPA8 HSPD1 HSPE1 HUWE1 HYOU1 IDE IDH2 IDS IFI27L2 IFI35 IFI6 IFITM2 IFNAR1 IFT20 IGF1 IKZF1 IKZF2 IL32 IL7R ILF2 ILF3 ILK IPCEF1 IQCB1 IRAK1BP1 IRF1 IRF4 IRF7 ISG15 ISG20 ISOC1 ITGB1 ITGB2 ITK ITM2C JCHAIN JKAMP JMJD1C JPT1 KAT6A KDELR2 KDM5A KDM5D KIAA0040 KIF5B KLF10 KMT2A KRT10 LAMP2 LAMTOR1 LAMTOR2 LAP3 LARP1B LBH LCK LCMT2 LCOR LDLRAD4 LEF1 LGALS1 LITAF LMAN1 LMAN2 LMBRD1 LMO7 LPCAT4 LPIN1 LRP10 LRRC59 LRRK2 LSM7 LTAP1 LTB4R LY6E LYPLA1 LYRM2 M6PR MACF1 MAGED2 MAGT1 MAN1A1 MAN1A2 MANEA MANF MAP1LC3B MAP2K2 MAP4K1 MAPK1IP1L MAPKBP1 MARCKS MBD5 MCEE MCTS1 MCUR1 MDH1 MED13L MED25 MED6 MEF2C MEI1 METTL17 METTL23 MFSD1 MICOS13 MIF MLF2 MMADHC MNAT1 MOB1A MORF4L1 MOV10 MPC1 MRPL13 MRPL14 MRPL20 MRPL21 MRPL33 MRPL34 MRPL35 MRPL36 MRPL4 MRPL41 MRPL42 MRPL47 MRPL50 MRPL51 MRPL52 MRPL55 MRPL57 MRPL9 MRPS11 MRPS12 MRPS14 MRPS15 MRPS16 MRPS18C MRPS22 MRPS23 MRPS30 MRPS33 MRPS34 MRPS5 MSN MT-ATP6 MT-CO1 MT-CO3 MT-CYB MT-ND6 MTCH1 MTCH2 MTDH MTIF3 MVB12A MYBL1 MYDGF MYH9 MZB1 MZT2B NAA38 NACA NANS NAXE NBDY NBEAL2 NBPF14 NBPF26 NCOA3 NDUFA1 NDUFA11 NDUFA12 NDUFA6 NDUFA9 NDUFAB1 NDUFAF3 NDUFAF4 NDUFAF8 NDUFB1 NDUFB10 NDUFB3 NDUFB4 NDUFB5 NDUFB6 NDUFB7 NDUFB9 NDUFC1 NDUFS3 NDUFS6 NDUFS8 NDUFV1 NDUFV3 NEDD1 NENF NFU1 NIBAN1 NIPBL NLRC5 NLRP1 NLRP2 NME1 NOP10 NOP56 NOPCHAP1 NPDC1 NPM1 NRBF2 NRDC NSA2 NSL1 NSMCE4A NSMF NUBP2 NUCB2 NUDT17 NUDT2 NUGGC NUP214 NUS1 NXPE3 OAS1 OAS2 OPTN ORAI2 ORMDL2 OSER1 OST4 OSTC OXR1 P2RX5 P4HB PA2G4 PABPC4 PAG1 PAICS PAK2 PARM1 PARVG PCBP1 PCGF5 PCMT1 PCNP PCNX1 PCNX2 PDCD2 PDCD5 PDCL3 PDE3B PDE7A PDHA1 PDIA3 PDIA4 PDIA5 PDIA6 PDLIM1 PDXK PDZD11 PEBP1 PECAM1 PFDN2 PFDN4 PGAM1 PGK1 PGRMC2 PHC3 PHF11 PHPT1 PIGK PIGT PIH1D1 PIK3C2A PITPNB PITPNC1 PITPNM1 PJA2 PKHD1L1 PLAAT2 PLCD1 PLCG2 PLEK PLIN2 PLPP5 PMAIP1 PMPCB PMVK POLR2K POMP POU2AF1 PPCDC PPHLN1 PPIB PPIP5K2 PPM1M PPP1CB PPP2R2A PPP2R5E PPP3CC PPP6R3 PQBP1 PRCP PRDM1 PRDX1 PRDX3 PRDX4 PRDX5 PREB PRELID1 PRELID3B PRKCA PRMT1 PRPF31 PRRC2C PSMA2 PSMA3 PSMA5 PSMB2 PSMB6 PSMC2 PSMC3 PSMC4 PSMD11 PSMD12 PSMD13 PSMD14 PSMD4 PSMD6 PSMD7 PSMD8 PSME1 PSME2 PSMF1 PSMG2 PTGER4 PTMS PTPRC PTPRJ PWP1 PYCARD RAB1A RAB2A RAB30 RAB37 RAB3GAP1 RAB3GAP2 RAB5IF RAB8A RAD17 RALGPS2 RAN RAP1A RAPGEF2 RB1CC1 RBCK1 RBIS RBL2 RBM3 RBM34 RBM8A RBX1 RC3H1 RCOR1 REEP5 RFXANK RHOB RHOQ RNASE6 RNF113A RNF114 RNF125 RNF168 RNF181 RNF19A RNF7 RNPS1 ROMO1 RPL10 RPL10A RPL14 RPL22 RPL22L1 RPL26 RPL27 RPL27A RPL28 RPL3 RPL30 RPL35A RPL36 RPL36AL RPL37A RPL38 RPL4 RPL8 RPLP0 RPLP1 RPN1 RPN2 RPS11 RPS12 RPS14 RPS15 RPS15A RPS16 RPS17 RPS19 RPS20 RPS21 RPS26 RPS27 RPS27L RPS28 RPS4Y1 RPS5 RPS7 RPS8 RRBP1 RRP36 RSF1 RSL24D1 RTN3 RTRAF RUFY2 S100A11 S100A4 S100A6 S100A8 S100A9 SAMD3 SAMHD1 SAP18 SAR1B SBNO2 SCAMP3 SCAND1 SCCPDH SCFD1 SDF2 SDF2L1 SDF4 SDHC SEC11C SEC13 SEC14L1 SEC24D SEC61B SEC61G SEC62 SEL1L SEL1L3 SELENOF SELENOH SELENOS SELENOT SEMA4A SEMA4D SERBP1 SERF2 SERINC3 SERINC5 SERP1 SERPINA1 SERPINB6 SF3B4 SF3B5 SF3B6 SFXN3 SH2B1 SH3BGRL SH3PXD2A SHPRH SIKE1 SIMC1 SKAP1 SKIL SLAMF7 SLC17A9 SLC1A4 SLC25A25 SLC25A5 SLC2A6 SLC30A7 SLC35B1 SLC35H1 SLC38A1 SLC38A10 SLC38A2 SLC39A7 SLC3A2 SLC44A1 SLC4A7 SLC75A1 SLFN5 SLIRP SMAP2 SMARCA2 SMARCB1 SMC3 SMIM20 SND1 SNRPA SNRPB2 SNRPC SNRPD1 SNRPE SNRPG SNU13 SNX2 SNX4 SNX9 SOS1 SP110 SPATS2 SPCS1 SPCS2 SPCS3 SPOCK2 SPRTN SPTSSA SRA1 SRGAP2C SRI SRP14 SRP19 SRP54 SRP72 SRP9 SRPRA SRPRB SRRM2 SRSF10 SRSF11 SRSF3 SRSF8 SRSF9 SSBP4 SSR1 SSR2 SSR3 SSR4 ST6GAL1 STAG1 STAP1 STARD7 STAT1 STAT2 STAU1 STK10 STMN1 STT3A STT3B STX16 STXBP2 SUB1 SUCLG2 SUMO1 SUMO2 SURF4 SYK SYNE2 SYVN1 TAOK3 TAPBP TAPBPL TARBP1 TARS1 TBC1D15 TBC1D4 TBCA TBCC TC2N TCEAL8 TCF3 TCF7 TECR TENT5C TES TFAM TIAL1 TIFA TIGIT TIMCC TIMM13 TIMM17B TIMM23 TIMM8B TIMM9 TINF2 TKT TLE5 TMA16 TMED10 TMED2 TMED4 TMED5 TMED7 TMED9 TMEM123 TMEM131L TMEM147 TMEM14B TMEM179B TMEM205 TMEM208 TMEM230 TMEM256 TMEM258 TMEM50B TMEM86B TMF1 TMT1A TNFAIP2 TNFRSF10C TNFRSF14 TNFRSF17 TNFRSF25 TNIK TNKS TNPO2 TNRC6B TOMM7 TOR3A TPD52 TPRKB TPST2 TRA2A TRAF1 TRAM1 TRAM2 TRAPPC4 TRIB1 TRIM14 TRIM22 TRIQK TRPS1 TRPT1 TSG101 TSLIG1 TSLIG3A TSPAN32 TTC1 TTC39C TTN TUBA1B TXN TXN2 TXNDC11 TXNDC12 TXNDC15 TXNDC9 TXNL1 TYROBP U2AF1 UAP1 UBA5 UBA52 UBAC1 UBB UBE2A UBE2D2 UBE2D3 UBE2F UBE2J1 UBE2L3 UBE2N UBE2Q1 UBE2V2 UBL5 UCHL3 UFC1 UFM1 UQCR10 UQCRB UQCRC1 UQCRC2 UQCRFS1 UQCRH UQCRQ USO1 USP3 USP32 UTRN UXT VAPA VDAC1 VIM VKORC1 VMA21 VOPP1 VPS35 VPS36 WARS1 WBP11 WDR76 WDR83OS WSB1 WWP1 XBP1 XPO5 YBX1 YIF1A YIF1B YKT6 YLPM1 YTHDF2 YWHAB YWHAQ ZBP1 ZBTB20 ZBTB38 ZBTB4 ZC3H12D ZCRB1 ZDHHC12 ZFAND2A ZFPM1 ZMAT2 ZNF10 ZNF207 ZNF337 ZNF493 ZNF593 ZNF609 ZNF615 ZNF644 ZNF699 ZNF706 ZNF83 ZNFX1 ZNG1A ZNHIT1 ZNHIT3 ZNRD2 ZRANB2 ZSCAN21 ZZEF1
